Gene lists read by software from the paper's tables and supplementary files (Rummagene). Names were converted to human gene symbols, whatever the organism studied; row order is not kept.

Genes (9): AIF1, CARTPT, GAPDH, GFAP, NFKB1, NPY, POMC, TRPV1, TRPV3
Column: biomedicines-12-02358.nxml-Table_2-Gene

Paper: PMC11504887
